Paper: PMC10810909
Source: Rummagene, which extracts columns of genes from supplementary tables. Genes are given as human symbols even where the study used another organism, and not in the table's order.

Column: 41598_2024_Article_51797.nxml-Table_1-Gene
Genes (19): ADNP, CCSAP, CHD1, DPP6, EPC2, ETV3, JMJD8, KCND3, LMTK3, MTCL1, NCALD, PTEN, REST, ROBO2, SETD2, SMAP1, SNW1, SYF2, TIMP4
